Source: Rummagene, which extracts columns of genes from supplementary tables. Genes are given as human symbols even where the study used another organism, and not in the table's order.

Genes (8): HLA-DRA GAPDH KLRK1 KIR2DS1 KLRD1 CD69 TGFB1 KLRC1
Column: 41698_2025_1185_MOESM1_ESM.pdf-0-Unnamed_0

Paper: PMC12722231
